Paper: PMC5240543
Gene lists read by software from the paper's tables and supplementary files (Rummagene). Names were converted to human gene symbols, whatever the organism studied; row order is not kept.

Column: jad-56-jad160091-s002.xlsx-Table_S2-Supplementary_Table_2
Caption: of which were rare and predicted to have a deleterious effect on protein function (**Supplementary Table 2**)  Supplementary Table 2  Click here for additional data file
Genes (16): FUT1 SERINC2 DLD ANO6 SYNE1 DRG2 RSPH14 ADARB2 RDX CLTCL1 SORL1 TSHZ3 MYH2 PAPOLA COL6A2 IFNAR1
